Paper: PMC10792577
Gene lists read by software from the paper's tables and supplementary files (Rummagene). Names were converted to human gene symbols, whatever the organism studied; row order is not kept.

Column: main.nxml-Table_1-Abbreviation
Genes (22): CCL2, CCL27, CCL5, CCL7, CSF1, CSF3, CXCL9, HGF, IL10, IL13, IL17A, IL18, IL2, IL4, IL5, IL6, IL7, IL9, KITLG, MIF, TNFSF10, VEGFA
